Paper: PMC10247378
Source: Rummagene, which extracts columns of genes from supplementary tables. Genes are given as human symbols even where the study used another organism, and not in the table's order.

Column: 41586_2023_6054_MOESM3_ESM.pdf-28-Cohort_group
Caption: the other, anonymous, reviewer(s) for their contribution to the peer review of this work. **Peer reviewer reports**  Peer Review File
Genes (7): RB1 AR TP53 PTEN MYC SPOP BRCA2

Column: 41586_2023_6054_MOESM12_ESM.xlsx-Annotated_TEDs-gene
Caption: and Methods. Our analytical framework provided 61 TEDs associated with 33 treatment groups from **8**  Treatment associated drivers (TEDs)
Genes (10): CDK6 ERBB2 PTEN PIK3CA MET NF1 EGFR ARID1A ESR1 AR

Column: 41586_2023_6054_MOESM12_ESM.xlsx-Orthogonal_evidence_TEDs-gene
Caption: and Methods. Our analytical framework provided 61 TEDs associated with 33 treatment groups from **8**  Treatment associated drivers (TEDs)
Genes (15): ESR1 APC NF1 SAMD8 ARID1A MET KLLN CDK6 EGFR RB1 ERBB2 AR TYMS PTEN PIK3CA

Column: 41586_2023_6054_MOESM12_ESM.xlsx-TEDs-Unnamed_3
Caption: and Methods. Our analytical framework provided 61 TEDs associated with 33 treatment groups from **8**  Treatment associated drivers (TEDs)
Genes (260): PIK3CA INPP5A ZFP36L2 ELL ADNP2 BECN1 TNFSF12 ERF MX1 MAP3K21 PDE4DIP SMAD2 FLCN AR ZNF280D ADAM15 GATA3 EGFR PAMR1 ETV6 INHBA RYBP CCND1 APOLD1 MAP2K4 EFNA5 TGM7 OR10J1 RHBDF1 PBRM1 TP53BP1 TCEA2 MUC6 TYMS CLIC6 SNX30 GPS2 TGIF1 NKD2 FGFR1 RPH3AL SETD2 NF1 MECOM VSTM2B SGCZ ZNF784 SMAD3 NSD2 TBX3 HNRNPA2B1 NAALADL2 RASSF5 SLC4A1 HUS1 FBXW7 NUMA1 FAM133B NSD3 KLLN GATAD2A TNFSF10 TBX4 ZCCHC24 SAMD4B KRAS TSHZ2 CBFB LRMDA VSTM2A KDM5C MYC KRTAP5-7 SPON1 ATG5 RPL22 YPEL2 FOXA1 NRAS FOXC1 AKT1 ANKS1B KCNMA1 ELF3 CIRBP FGF19 PKP2 LRRD1 BMP10 BCL9L CDK12 SMAD4 SCIN GMDS RPS6KA1 SRGAP2 REG4 SMYD3 MTRES1 S100B TP53 TRAP1 NEUROD2 THADA PRMT8 RUNX1 PDZD2 PPFIA1 STK11 ZDHHC11 BNC1 C19orf12 TSC1 RHPN2 SMARCA4 CDKN1B UAP1 ESR1 RREB1 HNF1B PEX14 ANKRD11 AKT2 PDE3A UQCRFS1 AGAP2 ELAC1 RB1 MDM2 TRMU ACVR2A DDHD2 ZNF583 CLNS1A KCTD14 BRAF CDK18 LETM1 UBXN2A DENND3 ATM HTR3B TH ANKRD23 NF2 ARHGAP30 SPOP VMP1 SHANK2 MYEOV ARID1A KMT2B MYB UPF3A SAMD8 JAK1 CASZ1 GATA6 BCL9 DIO2 SSPN KDM6A ZC3H7A CAPZA2 CHD1 JMJD4 APC SOX9 IGF1R AMER1 RBM10 ZMYM3 STS MACROD2 NET1 HDAC4 SYNPO VHL ZNF7 YJU2 CCNE1 SSBP4 PATL2 DNAI7 MAPK12 FOXQ1 PGAP3 PEBP4 CSNK1G2 IMMP2L PTEN SHANK3 ENOSF1 TCF7L2 LMF2 ZMIZ1 SYN3 CDK6 STX5 MAX SLBP SCNN1A DEDD2 RGS11 CARD11 KDM5A APIP KEAP1 ZNF512B QSER1 CDKN1A ZNF808 STARD3 KMT2C KMT2D TDRD12 CACNA1F DYM POLR2E FDFT1 HS3ST4 PIK3R1 DYRK2 CTNNB1 NCOR1 EARS2 CCND2 TLR7 EPN2 TTC28 HOXC13 MAP4K5 IGHMBP2 UBE2M RANBP3L MET SH3BGRL3 CBARP SPEN GATAD1 MCTP1 IKZF3 CTRL CLTC NANOS3 CDH1 PPIF MAP3K1 URI1 ATP1B2 RAB11FIP1 TPPP STK4 ZNF703 MDFI ANO7 SNX29 VPS54 ERBB2 KAT6A

Column: 41586_2023_6054_MOESM12_ESM.xlsx-TEDs-Unnamed_4
Caption: and Methods. Our analytical framework provided 61 TEDs associated with 33 treatment groups from **8**  Treatment associated drivers (TEDs)
Genes (6): TP53 EGFR PTEN KAT6B AR CDKN2A

Column: 41586_2023_6054_MOESM10_ESM.xlsx-statistical_comparison_results-Unnamed_3
Caption: and cancer-type pairs in total; Fig. 4b, Extended Data Fig. 7b and Supplementary Table **6**  Driver alterations
Genes (289): SMARCA4 ARID1B ELF3 TNFRSF14 MDM4 TBL1XR1 STK11 ARID5B PRDM1 BRCA1 KMT2C MSH2 FBXW7 KIT PPM1D POT1 RAD51B CDX2 MAP2K4 CDKN2A PABPC1 FOXO3 CALR CD58 MEN1 NCOA2 EPHA2 CTNNA1 GNAQ GSK3B ZFX NOTCH1 CDH1 BRD7 SMAD2 SF3B1 PHF6 DNMT3A RAC1 FBXO11 PUDP CDH10 KMT2D PLCG1 NTRK3 JAK1 AFDN KANSL1 FLT3 TET2 PIM1 IGF1R ZBTB10 DDR2 MYC PPP2R2A SPRED1 TGIF1 ERBB2 VHL FGF3 KMT2B PRKACA PREX2 AXIN1 TCF12 RET FBXL17 MAP2K7 DDX3X IGLL5 MSH6 ZNF703 GATA6 SMAD4 HLA-A NRAS ATM TCF7L2 IRS2 PBRM1 ASXL1 TMPRSS2 STAG2 TGFBR2 FOXL2 BAP1 HLA-B VEGFA ANK1 IKBKB SOX9 B2M FGFR1 H3C13 CD44 ARHGAP35 CASP8 RPL22 ASXL2 BRCA2 JMJD4 AKT1 EZH2 ESR1 RAD21 ITGAV TG CREBBP H3-3B SRC ARID2 CDK4 AR AJUBA GPS2 TYMS NTRK2 MGA RHOA MACROD2 PTPRD LRP1B BRAF SPATA31A7 POLE SRSF2 CD79B ARID1A NOTCH2 GATA3 TERT RB1 IL7R KLF5 AXIN2 GRIN2A MAP3K13 FH CSMD1 WWOX ERBB3 CYLD TSC2 BMPR1A FAT1 CHD4 ZFHX3 ANKRD11 EIF1AX MAP2K1 ZIM3 CBFB CDC50A PDE4D PIK3R1 HRAS ALK CDKN1B SPEN IL6ST CHD1 MAX SPOP KDM5C NFKBIE RHOB HOXC13 RBM10 RAF1 LMBRD2 CCNE1 FHIT MECOM DMD RUNX1 SEMG2 MTOR MCL1 HNRNPA2B1 DOCK8 EP300 MAP3K21 MYCN GATA2 MED12 NF1 TRIM51 PTEN FGFR2 U2AF1 ACVR1B CCND1 PPP2R3B TBX3 PIK3CA ATRX MITF GTF2I BCOR TGFBR1 USP32 ZFP36L1 CD274 PPP2R1A TNFAIP3 IDH1 AMER1 RPS6KA3 DAXX PRKN CCND2 TPTE RYR1 PTPN13 GNAS SGCZ STS NCOR1 WWC3 OR4F21 TOP2A CDK12 NRG1 EGFR FOXA1 MET ZFP36L2 MAP3K1 ACVR2A RNF43 PPP6C RXRA BRIP1 ZNRF3 ERCC2 ERF GMDS TOP1 CHEK2 NFE2L2 GPHN FOXQ1 RSF1 ADAM30 TP53 TSC1 SMC3 IRF2 KDR IDH2 MYCL CCSER1 TRAF7 RASA1 TSHR KDM6A FGFR3 SETD2 SOX4 MDM2 KRAS SLCO1B1 CTNNB1 KEAP1 BCL9L ZNF217 RPL5 CDK6 NEGR1 NIPBL CCND3 ZMIZ1 PLXNB2 ZMYM3 CARD11 USP28 ALB FOXP1 FAT4 CASZ1 FLCN NF2 CDKN1A APC CTCF JAK2 TENM1 PDGFRA

Column: 41586_2023_6054_MOESM9_ESM.xlsx-lm_sv_type_burden_vs_features-feature
Caption: SVs per tumour revealed an extensive increase in the metastatic tumours (fold change of 2.**5**)  Structural variants
Genes (344): GTF2I CTNNA1 PTCH1 CCNE1 UBR5 DOCK8 RSF1 NCOR1 CARD11 KRAS ERBB3 CREBBP EYS HOXC13 OR11H1 ZNF521 RBM10 TSC2 FOXA1 JAK1 RAD21 NEGR1 ERBB2 TBL1XR1 NRAS PIK3R1 AXIN1 MED12 PTPN11 SPEN GSK3B CUX1 HLA-C NRG1 BRCA1 H3C13 PTPN13 TBX3 ZNF703 CDH1 CDKN2A PTPRN2 XPO1 PARD6G BRIP1 RAD51B FAT1 RPL5 EML4 ANK1 PHOX2B ERBB4 MAP3K1 ARHGAP35 FOXL2 EIF1AX ADAM30 ARID5B IDH1 SPTAN1 NSD1 PARD3B TET2 PLCG1 TNFRSF14 ELF3 C21orf91 COL2A1 TGFBR2 CASP8 MET TYMS TRIM51 PPP2R3B BARD1 SPATA31A7 IL6ST ROS1 SPOP TSHR PREX2 AJUBA LZTR1 ATR TMPRSS2 ASXL1 OR4N2 KMT2C BAP1 TGFBR1 TP53 CDKN1A H3-3A BRD7 MYC TENM1 CHD4 MECOM FH KLF5 SGCZ VHL BCOR NFE2L2 EZH2 CIC SMARCA4 ALB CYLD RPS6KA3 PDGFRA AMER1 CTNNB1 CD58 PABPC1 NCOA2 AFDN MCL1 GPS2 RB1 ZFHX3 RAF1 CTCF KDM5C TCF7L2 NTRK1 STK11 MSH2 GATA6 DROSHA ERG NIPBL ZFX FLCN USP28 ZFP36L2 CBFB APC PAX5 RNF43 CDKN2C AMBRA1 CDC73 MAP3K21 ESR1 U2AF1 OR4F21 FOXA2 ASXL2 NTRK3 ZBTB10 AXL PBRM1 ATG7 TNFAIP3 SOX4 MEN1 NF2 SLCO1B1 TGIF1 AKT1 PRDM1 WEE1 DAXX DLG2 GNAS CASZ1 ATM SMO ITGAV HIF1A CUL3 GRIN2A HNRNPA2B1 CD44 ZIM3 SMTNL2 PLXNB2 JMJD4 USP32 RPL22 MDM2 SRC HLA-B PML AXIN2 NFKBIE PRKAR1A SRSF2 SEMG2 POLE MLH1 PIM1 SMAD2 ANKRD11 CHD1 CDX2 RASA1 ERCC2 SUFU TCF12 PHF6 SPRED1 FAT4 TSC1 H3-3B MDM4 EPHA2 RHOA TERT KANSL1 PTEN RXRA DDX3X IRS2 FLT3 TRAF7 DEPDC5 RAD51C ARID1A SETD2 XRCC1 KDM6A LATS2 IDH2 RET VEGFA B2M ZNF217 DGCR8 KIT BTK FOXP1 FGFR2 ERF MAP2K1 IRF2 MGA KCNJ5 SMARCB1 ACVR1B ZMYM3 IL1RAPL1 PSIP1 MITF KMT2B PPP2R1A LMBRD2 MSH6 CDKN1B MAP3K13 HRAS SMC3 ATRX IKBKB CD274 PIK3CA FGF3 MAX HLA-A MAP2K4 NOTCH1 H1-2 DNMT3A IL7R JAK2 CCND2 SMAD3 PPM1D CDK12 CSMD1 BRAF RYR1 ZNRF3 STAG2 IGLL5 SETBP1 CDH10 DPYD SMAD4 BMPR2 FBXL17 FOXQ1 ALK PARD3 PDYN FGFR1 PPP1R15A G6PD ZFP36L1 NOTCH2 AR CDK4 NF1 MAP2K7 EGFR SOX9 GATA3 MTOR KDR ZMIZ1 ARID1B FBXW7 BMPR1A SMARCA1 CDK6 USP22 CCND1 ACVR2A ARID2 TOP2A TPMT PPP2R2A MYCL TPTE MYCN CALR KEAP1 MGMT FGFR3 STAT3 POT1 CHEK2 DDR2 WT1 SF3B1 RUNX1 BCL9L BRCA2 CCND3 EP300 CDC50A PRKACA PPP6C WWC3 TOP1 FBXO11 RAC1 NTRK2 IGF1R CD79B H3C2 KMT2D TG
